Gene lists read by software from the paper's tables and supplementary files (Rummagene). Names were converted to human gene symbols, whatever the organism studied; row order is not kept.

Genes (8): PTGER4, ACTB, PTGES, PTGER2, PTGES3, PTGS2, PTGS1, PTGES2
Column: 401_2025_Article_2878.nxml-Table_2-Target

Genes (1681): FAM13A, KCNQ1, SP140, DIAPH3, GRIP2, GPR161, MOCOS, DEPDC1B, PPFIBP2, CCL4L2, MCM7, IL2RA, BCL2A1, EHD3, CMKLR1, TMEM98, NR1H3, COL8A1, THBS2, RASGEF1B, LGALS3, DNAAF1, PTGS2, CBX7, RALGPS2, ID3, FGL1, GFRA1, DYNC2I2, GAS1, MYO1B, PCYT2, JCAD, TRPS1, FGF5, ZNF704, NEK6, SLAMF9, BRIP1, MMP9, AGPAT5, TLR8, DNAJB5, F2RL3, ERV3-1, HOPX, TBX21, ADORA3, ADAMTSL4, PRSS12, NIBAN2, CMIP, MCM10, PCLAF, NTNG2, ZNF449, SLIT3, NDUFB9, RCAN3, JAM3, AQP1, CENPF, CDCA7, DDHD1, CD93, TTK, SH2D3C, CD80, FLNC, PCDH10, MS4A7, FAM161B, TMEM121B, CDC7, BRWD3, TENM3, DNAJB4, TUBB4B, ETV1, CXCR4, GLI3, TLR2, ARL4C, RHOB, LYVE1, SPP1, MYOZ1, MEIS2, LIMD2, GMPR, PLK1, MMP12, TMEM163, PDE2A, THEM6, MIF, CXCL12, MYOF, CAMK2N1, SIK3, FAM171A1, CPVL, S100A8, DPH2, ZNF532, PLCB1, P2RY12, ENO1, LGALS9, KIF11, SSBP2, NKTR, HMGA1, LIPG, H2AC21, ADSS1, SACK1G, PECAM1, MIPEP, ASPHD1, SPRY1, CCL3, RAC2, SNAI3, SUV39H1, KPTN, PLEKHG2, CHST13, PDLIM3, TMEM97, CYP27B1, TSC22D1, PFKP, PTPN13, ALAS1, MXD1, CHAF1B, CD276, MKI67, TEAD2, ZFAND4, PDE4B, CD209, SLIT2, COL1A2, ETNK2, PAPPA, F13A1, GJB6, HAAO, ADAM19, FGR, HPSE, GK, ATXN7, PDLIM1, TMEM39B, P3H3, PLAT, ID2, CTNNB1, NMRK2, DUSP4, MCM3, CSF3R, DUSP16, FSTL3, P2RX1, MLXIPL, FAM131B, GPD1, KCNE3, AKNA, RASGRF1, HSPA1B, TACSTD2, ODF2L, ARL17A, ID1, NES, GZF1, FAM241A, CAMK2B, FPR1, PARPBP, C1RL, ITM2C, AQP3, FFAR2, STIP1, ZNF804A, POLE2, IFNAR2, CDT1, LOXL1, JAML, IFITM3, GPR171, IGFBP4, ELAVL4, TFPI, MSRB3, RNASE2, GLCE, NUP35, WWC1, CD37, SPATA7, PCDH7, CLN3, MYBPH, RSKR, MX1, CCL17, H1-5, FAT1, FUCA1, BMP4, NDRG1, TMEM26, SLC16A6, RAB11FIP4, SPTLC3, SYNGR1, CYP19A1, NPNT, PDCD1LG2, ZNF615, TNFSF4, CDCP1, SMARCD3, PKIG, EDA, QPCTL, ITGA5, CARD16, GDPD1, TPM2, CHAF1A, CCNB1, MYO6, CHI3L1, ARMC9, ZNF366, CEACAM1, SLAMF7, GSN, RHOU, TRAF5, USP2, TGFB2, LMTK1, CD163, EFEMP1, LOX, ZNF483, FST, ATF6B, NPY, GINS3, CLSTN2, ATP10A, DCBLD1, TRPV2, CCN1, SULF2, ARHGAP21, CRABP2, SPOCD1, F2RL1, AKAP6, SECTM1, FZD2, ROR1, MCM8, EPHB3, GINS4, TGM2, PTPRN, RAB37, NOP16, SGO1, MSRB2, NXPH3, MARS2, IL21R, TNS3, CEP15, MCAM, WIPF3, PITPNM3, TRIM59, NNMT, CD109, PITX2, CCND1, COL8A2, TCF7, POC1A, CD300LF, RFX3, CD28, ZNF224, SERPINF1, MIX23, C17orf67, FZD3, TFB2M, MYC, LIG1, RDH10, DUSP1, ZMYND15, DGKE, KCNJ1, TRPV4, BCL2L11, SOCS2, DARS2, HRK, CTH, CXCL3, GRK5, ADAMDEC1, PARM1, HES4, PPBP, CCDC88C, IGF1, RECK, PPARG, IL1R1, AHR, TMEM170B, COXFA4L3, CDCA2, MYO1E, YPEL3, CASTOR1, CHD3, DLX3, ZNF480, TRAP1, NEK2, KRT19, ST6GALNAC4, THBD, COQ10A, REXO5, CENPM, EEF2KMT, MMP16, RAD51, ANKRD63, ENHO, ZFHX4, ST6GALNAC5, ZNF555, MICALL2, CHN2, VEGFA, BNC1, RNASE6, SNAPC1, FRMD6, IL10, HAPLN1, TBL1X, BMF, SCAPER, MIPOL1, SLC25A15, LRIG3, RGS5, MT1H, CSF2RA, ATP8B4, KIF2C, TRAF1, CSF1, ZFYVE28, UCHL3, TSPYL2, NRIP3, RASAL3, FAM161A, COL1A1, ADRA2B, IGFBP5, EPHA2, RHOH, HS3ST1, ZSCAN30, MEST, ITGA9, MS4A14, MYRF, MS4A4A, SYT1, BEST1, GFOD1, FKBP10, C1orf226, RAB30, ALDH6A1, LILRB2, S100Z, ODAPH, TIMP1, WAS, PSMC3IP, XAF1, PFKFB3, DLGAP5, SERINC2, RRP1, ATP5MC1, PPARGC1B, SCG2, CLEC5A, PPP1R14A, MGARP, CASP10, ACE, THY1, MXRA7, FAM81A, AIMP2, ID4, DEPDC7, COL4A2, PIEZO2, SCFD2, EGR2, TEX2, RGCC, BARD1, MYO19, PLEKHA5, SLC7A2, ARSI, SH3PXD2A, PICALM, ST6GAL1, PAM, NRGN, CEP55, RGS9, ANKAR, HJURP, FILIP1L, TNRC6C, OTUD1, LRCH1, BAMBI, BOLA3, RHOBTB2, CDC25A, MMP7, NDC80, ADA, LIFR, MMRN2, FASN, GBA1, GPR160, SELENOP, ARL4A, GAB2, RRM2, NOTCH3, CXCL6, JPT1, GNG2, MFSD6, CTNNAL1, CENPX, PLEC, KRIT1, CPA4, CYRIA, HMGA2, TPX2, EDNRB, LIMK2, SERPINE1, ITPA, CXCL1, DOK4, DRAXIN, MEGF9, FBP1, AURKB, RFC5, DSP, SPATA2L, NMRK1, CCDC149, GIT1, ENAH, HIVEP3, DIRAS2, PHKA1, BST1, GMNN, KL, PLIN2, BEX1, FADS2, CHMP4A, SLC2A10, GGTA1, VCAM1, KSR1, NEXN, PRRT3, SLC18B1, TYMS, LPAR1, HAS1, ANKRD37, PIGW, RSPO3, IL32, RTN4R, ALDH2, WDR4, CDC45, GPRC5C, SOCS3, NCAPG, CENPA, DOCK3, KIAA1217, ABCC6, ITGA6, CXCL8, OASL, ABCG1, DSG2, IPO4, DUSP2, LYZ, ABCE1, NME8, CHTF18, PSTPIP1, GABRB3, ANG, ADAT2, ZMAT1, CENPO, EFHC1, AMIGO2, C9orf72, TNFSF9, CPED1, MSH2, FLRT3, CENPK, SHC2, CXCL5, THRA, CCDC170, KCNAB1, HAGHL, EREG, GJA1, FKBP11, MAST3, KIF14, SLC22A23, GCLC, CCDC80, TOMM40, UBE2C, CXCL2, PODXL, TTC9, IL3RA, PGAM1, CTTNBP2, GPBAR1, PLCG2, H2AX, YAP1, DAGLA, RNASE1, PRDM8, CCL13, RAB40B, TSPAN9, GPSM2, ACACB, SIGLEC15, SKA3, ZNF331, DCBLD2, CCL3L1, MELK, ASPHD2, CST7, TMEM14A, CKS2, PTGER2, PCDH1, GFRA2, TDRD9, KLF2, C17orf114, ZNF785, RBP1, SYNPO2, ZNF367, CCPG1, C3AR1, STIL, PIMREG, TMEM88, RGL1, MAP9, GPX8, SULF1, CA8, PDLIM4, CCDC102B, SDS, KIF23, ASMTL, DIPK1A, CPEB1, NDC1, PTPN14, TBXA2R, PENK, DSCC1, PDZRN3, SLC1A4, ADAMTS5, CDH3, SEMA7A, PTK7, TTBK2, NOD2, ABCB9, TSPAN4, CCL4, H3C10, BUB1, PRDM1, ADRB2, ADCY8, SRGN, SNAI2, MOB3B, VMO1, ZFHX2, MYBL2, LMBRD1, PARD3, HELLS, RFLNB, RUVBL1, CRISPLD2, SORCS1, NFIB, GATA3, LRP5, COL11A1, CAV2, RBMS3, TFPI2, ADCK2, TAS2R4, CHMP4C, MAPK12, LOXL2, ADAM12, ATF3, PTCRA, HSBP1L1, SLC46A3, PDE9A, NEURL3, TCIRG1, SPC25, TLN2, DIRAS3, ATP5MC3, P3H4, VNN2, CEMIP, CNNM2, MRC1, PBX1, TPM1, NEXMIF, SGMS2, NCAPH, LILRB5, PAQR4, CD70, PTRH1, DIRAS1, TMCC1, RASGRP4, CISH, LRRC1, LAMC2, KREMEN1, TXLNB, KNL1, PUS7, ARRDC3, NOS1AP, PBLD, FBXL2, SBF2, SHPK, ORC1, CD72, ADAMTS8, KIF20A, CLHC1, IL4I1, POLD1, TNS1, CACNA2D1, DZIP1, UNC119B, FH, SLC46A1, RUBCN, F3, TENT5C, ZFP14, HLA-DQB1, SAMSN1, HOXC6, GPC3, HOXB5, SHTN1, CLEC4A, PALM, WIPI1, HIVEP1, PROX1, PDE4D, GATA6, TMEM255A, SPATA13, CTDSPL, RMI2, VCAN, SNCAIP, SLC11A1, IGFBP7, NSG1, FNDC3A, MEX3A, CLSTN3, RASGRP1, CD6, GAL, CSRP2, NLE1, ZNF490, ANLN, P2RY6, SERPINE2, TNFSF14, ANK3, HDAC9, CD14, CFH, PPP1R3G, RAB27B, FSTL1, PFN2, TIPE3, MAP1B, NCAPG2, CKS1B, GPC6, ANXA6, DOT1L, MGLL, TEAD1, DCN, TWIST1, SLC28A3, SLC7A1, EHD2, SATB1, MARCKSL1, GPRC5A, FOSL2, AURKA, TIMM21, HTRA4, FBXO5, MBOAT2, MME, DKK1, LPL, DKK3, TUSC3, ITGB1BP1, RIMKLB, GIMAP8, CCNF, RGMA, DDIT4, COL5A2, MB21D2, HELB, OCSTAMP, CD1D, TMEM47, PLSCR1, CLCN4, RBMS2, SCIN, ANXA3, WNT5B, PER3, TRIB2, EFR3B, MYOM1, PILRA, CXCL16, FA2H, SLCO4A1, LEPR, TXNRD3, ZNF358, SFXN4, SPRED2, CDCA3, GALNT12, CEBPD, ERO1B, RUVBL2, STAT5B, AMOTL1, TOX2, VPS9D1, HTR7, UBE2J1, CCDC146, DNASE1L3, FOSB, CD52, ZNF248, SHCBP1, PCSK5, DTL, DLG5, PRUNE2, TTLL12, TRIM54, SAT1, NAMPT, TM4SF19, PRXL2B, TMTC1, SARM1, ATP2B1, ITGA1, IL33, ISOC2, SSX2IP, CAP2, NR1D2, RACGAP1, MYLIP, FDCSP, ITPKC, TIMM8A, CEMIP2, CAVIN3, SPON2, COLGALT2, KCNN4, CCDC86, DDAH1, UHRF1, FAM110B, ST3GAL1, TRIM72, SPNS1, ADO, PALM2AKAP2, LILRA5, SPAG1, RUNX3, H2AC14, DNASE1, MCM2, FGD5, PLS3, BTG1, MARCHF8, FUZ, HLA-DOA, PTGES, CSPG4, EPB41L3, CDK5R1, STEAP3, POLQ, TMEM154, OSBPL5, HTR2B, ZHX2, SVIL, FN1, SAMHD1, SMIM10, LMNB1, PPM1H, SPN, NR4A3, RRM1, SEMA4C, FAIM, SAPCD2, CCL20, PRMT2IP, CCDC183, ANKS6, GFPT2, ETS2, STRADA, HTRA3, G0S2, N4BP2L2, PIK3R3, FAM111B, C12orf75, LAMB1, DBI, DYNC2H1, CYC1, CR1, HOXB4, TLR5, PTTG1, TEC, CTSC, MATK, NT5E, RBFA, PHLDA3, GADD45A, COL23A1, CENPI, RFC3, SOX11, RNF128, NUPR1, H1-3, FGF7, F2RL2, GPC4, PLOD2, ERRFI1, TOP2A, METTL1, CIT, GPR132, LRRK2, SEMA5A, LRRC37A3, FCGR2B, DPF3, RHEBL1, GREM1, TUBD1, HOXB2, WNT5A, MYL9, SEMA6B, SIRPB2, EMP1, LUM, RAB3B, CCNE1, DTYMK, VTN, KCNJ2, TIAM2, IL10RA, PARVA, NINJ1, ANKRD50, IGLON5, MAFF, KRABD2, CYCS, KIF18A, SLC40A1, RGS16, EGLN3, PADI2, SLC44A2, LARP6, KANK1, CBR3, TUBA1B, MALT1, KCNMB4, DPYSL3, CDCA4, CTLA4, NPHP4, GDF6, TRH, CDKN3, SUV39H2, ANTXR2, EFEMP2, IMPA2, P2RY8, SIRAL2, SLC35F2, CALD1, CXCR5, SLC30A3, PLEK, DMD, CD244, LRATD2, BCL11A, TMEM45A, NUF2, KRT7, WDR83, CREG1, STAC2, RAPGEF3, PLEKHG5, NDUFB6, CRIM1, NCKAP5, LILRA2, NR6A1, POSTN, IER3, PRSS35, PDSS1, LRRC75A, CIITA, SEMA4D, CALCR, PI4K2B, NFIA, GPR157, MANBA, PMP22, DNAJC5B, BICRA, RAB31, COBLL1, CYP4X1, CREB3L1, RECQL4, OSM, SKA1, HIC1, MBNL2, MPZL2, SQLE, DUSP7, ITSN1, VGLL3, TMEM86A, THOP1, THBS1, FANCI, RAB39A, VSIR, P2RX7, CLUH, EFNB2, ADA2, LRRC4, IRF4, SYPL2, KITLG, ACOX2, SPRYD7, SNAI1, TBC1D8B, KIF18B, ZNF584, COL5A1, ANKRD1, CCR7, RGS2, TBC1D4, CA2, SRSF2, GNG11, MYLK, ACAT2, CLEC19A, POLD2, KIF22, PLEKHF1, PPP1R12B, EZH2, SQOR, GKAP1, CIMAP1B, GPER1, MDFI, CTSL, ZWINT, NDUFAF4, SIDT2, PDK4, CREB5, TMEM52B, COLEC12, FGF2, REV3L, ST8SIA4, UBE2T, PAICS, SPACA6, E2F8, STAT4, ZNF821, NCAPH2, CDK1, SIGLEC10, BDKRB1, SLC2A13, SLC22A5, NAIP, PHACTR1, TTLL1, CLEC10A, RNF149, ISM1, BMP6, CARMIL1, CENPU, HACD1, FGL2, SEC14L2, EGR3, NFKBIZ, TPBGL, RPGRIP1, SELENON, TANC1, IL1RN, GADD45B, COX20, LGALS2, RAB3D, NOG, TFAP2C, RFLNA, MFAP5, DYRK2, TK1, HMMR, LAMP3, RAN, LACC1, PEX11G, ITGA4, SDC3, ADAMTS12, CENATAC, SPAG5, RASL10A, GPX3, PLAU, RHOF, SIPA1L1, MEGF6, CCNJ, ANAPC1, RNF126, FBXO2, IKBKE, LILRB4, RBPMS, SYNPO, USP18, BDNF, SMPD3, TMEM273, TGFA, SLC16A10, NSMF, IL1RAP, PROCR, SPC24, TMOD2, SLC17A9, RRP12, DDR2, BNC2, PERP, SPIN4, PLEK2, ABHD5, HOXB7, ANGPTL4, CDKN2C, SEMA4A, NPM3, CDC6, SRSF6, MXRA8, TIE1, SH3BGRL3, CNN1, CYSLTR2, TESC, RGS20, FXYD6, RYR1, CREBRF, SLC49A3, HVCN1, WLS, MRTO4, SMPDL3A, SLC30A4, RADX, CD200, NALF1, PDE7A, PLCD3, ELOC, ZNF608, GPR155, PHF1, GNAI1, PRH1, HPGD, UBTD1, CARD11, TSPAN5, ZNF711, ACOT7, TCF19, PIPOX, LIPH, PRAF2, IGIP, STARD13, GRAMD1B, CD1E, TUBA4A, STAB1, SLC22A3, ENPP2, CCNB2, LAMB2, FBN2, FANCA, KLF4, TAGLN, CDCA8, IFI30, DEPDC1, ZNF697, LPAR6, BCAR3, WDR76, RCSD1, RHCG, EPHB4, PIGR, SLC43A2, TMEM41A, GALC, ADGRA2, HLA-DRA, PAFAH1B3, CCDC142, PLA2G2D, MIB2, TIGD1, SLC6A7, POLA2, HES1, ZNF33B, DSC3, ACSL5, MYO10, PPAT, COL9A2, DCLK2, NAV3, GSTM3, SYT4, GPRC5B, PLXNC1, ITGB8, TSPAN32, CDCA5, ROR2, GIMAP1, LMCD1, C11orf96, CCDC30, RCCD1, ZDHHC19, PYGL, PAQR7, MTHFD1, WBP1L, MAN2A2, DOCK4, SLC27A3, FCGR2C, RHOBTB3, PPP1R13B, FPR2, HACD4, IL2RG, PCDH19, PHGDH, SLC43A3, IL7R, CDH2, ACTR5, PAWR, ZBTB18, E2F1, GPR183, ARHGAP24, LHX2, C5AR1, DCAF4, PIM2, ATAD3B, STAC, CD200R1, CYTIP, LTB4R, REEP1, TMEM266, ANKEF1, BEND3, H2BC7, ITGA2, OIP5, PEG10, S1PR1, NBEAL2, LRFN4, SCD5, EEFSEC, NPPB, LDLRAP1, PLK2, ZWILCH, COMTD1, OGFRL1, NUP210, ECE1, GXYLT2, CACNB4, COL3A1, MTSS2, IGFBP3, CCNA2, E2F2, MYBL1, NPM2, STEAP4, FKBP14, OAF, MCC, DTX4, KCNE4, ALKBH2, PKIB, RBM48, PRPS1, BASP1, SPTBN2, SLC1A3, TMC8, CXADR, PPP1R3E, DUSP22, IGFLR1, PLEKHH3, FEN1, FCGR3A, CABLES1, GLDN, STYXL2, OLFML2B, COX5B, HBEGF, PREX1, ZDBF2, EBLN2, CSF2RB, BTBD19, PTCHD4, HERPUD1, KIFC1, ARHGAP11A, NISCH, TFEB, LRRC8A, ESCO2, FABP3, FOXM1, COL12A1, GPR68, TMEM71, SCN1B, H4C3, MREG, ARHGAP6, PRTFDC1, LRRC8B, SGMS1, OLIG2, PTPRU, ARID3B, HSPA4L, GPC1, SLC44A1, CCNE2, NEDD9, SEMA3C, COPZ2, EPSTI1, NUDT17, GPATCH4, ZBTB40, GDF11, ZNF467, NEB, KLF10, NEIL1, FCGR2A, CENPW, MS4A6A, PRC1, ADGRV1, KIF4A, TRAIP, AMOTL2, GTSE1, C1orf162, SHROOM1, SNX10, CCL5, GPR141, AKAP5, TREM1, NTM, CENPE, KANSL1L, GREB1, HLA-DMB, SOD2, LINGO1, HLA-DPB1, CNN3, CD86, CLMP, LAMP5, MAD2L1, MAGI1, SPINT2, PKIA, DCSTAMP, SPOCK1, CDKN1C, CDH11, TGIF1, STC2, DHRS11, FFAR4, PELI2, SPHK1, SERTAD2, GINS2, HAND2, HIF1A, DDR1, TIPE1, PRICKLE2, GRB10, PHLDB2, PANX2, ZNF577, NR4A2, AKAP12, FKBP5, COL6A3, PNP, SLFN12L, KRT18, SUN2, BRD3OS, HIP1, TRIP13, NFKBIE, EXO1, TBX3, PKMYT1, APBA1, SLC20A1, GOLGA7B, SIDT1, TTLL3, ABCA1, LZTR1, TCN2, PLGRKT, CFD, BIRC5, FOXP4, FPR3, P3H2, RSRP1, BATF2, DENND11, HFE, SYTL3, LRRC28, PXDN, STXBP6, LIMCH1, CDC20, NR4A1, SH3KBP1, PFAS, DLC1, ACP3, RHBDD2, TARS3, CD300E, ADGRE3, CD38, CD1C, IGFBP6, ADAMTS1, GSTM4, FAM171B, POPDC3, IFFO2, HSD11B1, BUB1B, CKAP4, KCNMB1, FDXACB1, SELENOM, IGSF3, CCL1, NCAM1, TIFA, DHCR24, ATP6V1E2, F2R, MARCHF3, CDKN1B, CLMN, ARHGAP31, ITGBL1, FIG4, H1-0, DNTTIP1, ASGR2, DOK2, CLSPN, BORA, LSR, FZD6, EDIL3, PLS1, KRT8, KIF15, NR2F2, NDRG2, TSPAN17, EPAS1, LMNA, PRSS23, CEACAM4, TMEM37, PKP2, GAS6, LTV1, EVI2A, ODC1, MMP2, PXMP2, ALPK2, RGS4, TSC22D3, CCN2, EIF5A2, HLA-DQA1, ANKRD28, TGFBI, NFIX, CLDN11, C3orf70, FOLR2, PAQR5, ZFP36, NUMBL, HK3, DYSF, CREM, SESN3, IFIT1, C1S, NSUN7, MRAS, CKAP2L, STON2, PDPN, ATOH8, ASPM, CENPH, FBLIM1, CD226, KLHDC1, SEL1L3, SFXN3, POLR3G, GP1BA, VLDLR, TGIF2, FLI1, CD163L1, MXRA5, TNFSF12, KPNA2, KCTD16, IPCEF1, TMEM150B, CENPN, LIPT1, MCOLN1, TM4SF1, RBM38, S100A9, OSMR, MEIS3, PPP1R16B, ZNF780B, STK17B, CDKN2A, MRPL15, MLYCD, AVPI1, NFATC1, CDC42, KIRREL1, TEDC1, WASF1, WNT2, MAP3K7CL, FERMT3, RANBP1, FBN1, ALDH1A3, EPHX1, PALLD, ZNF333, LMO7
Column: 401_2025_2878_MOESM1_ESM.xlsx-Resting_PGE2_vs_veh-Unnamed_0

Genes (683): GALC, VCAM1, IL1RN, DLG5, HACD4, PHGDH, ZFYVE28, LAMP5, SH2D3C, SLC27A3, TSC22D3, GZF1, SLC2A10, HTR7, SPAG1, TNRC6C, MYL9, FAM161B, PEG10, NR4A1, P2RY12, NISCH, PRH1, MIF, OAF, TIMM21, CKS2, GPC6, RASAL3, PARD3, MTSS2, GABRB3, WIPI1, EEFSEC, CEP15, CA8, CD163L1, TGM2, CACNB4, PLGRKT, SCG2, EPAS1, PI4K2B, HERPUD1, UBTD1, AVPI1, IL4I1, MEIS3, TIFA, HLA-DPB1, SIDT1, PODXL, ADO, ARRDC3, TOX2, LILRA2, UBE2J1, NBEAL2, GATA6, ZNF780B, CPVL, DNAJC5B, ZNF248, RBM48, SP140, ATP2B1, TGIF1, LRRC28, SSBP2, ATP10A, HOXC6, FDXACB1, SLC7A2, PIGW, NPHP4, TGIF2, LAMB2, DEPDC1, SHROOM1, HSD11B1, CDCA4, SLAMF9, TSPAN32, NEDD9, GPATCH4, GDF11, AHR, SNX10, TIMM8A, H4C3, EVI2A, PER3, BTBD19, AGPAT5, BRIP1, ACSL5, CCL4, IGIP, SRSF6, HOXB7, BEST1, CTDSPL, FZD6, CKAP4, SEMA5A, CYCS, CENPW, F3, BRWD3, REV3L, OGFRL1, GREB1, GPR68, PAQR4, H2AX, GMNN, CASTOR1, MBNL2, BICRA, ISOC2, ZNF711, MIPOL1, SPTBN2, MARCHF3, MAN2A2, ITPKC, TMEM170B, COL12A1, DNASE1L3, MRPL15, CLMN, BMF, ATP5MC3, ZNF480, MFAP5, MXRA7, WASF1, ABHD5, BST1, CREBRF, PHKA1, SPNS1, SOCS2, NSMF, GPRC5B, CCL3, CRIM1, CTNNAL1, SEMA7A, PELI2, IL1RAP, SELENOP, ZNF358, DNAJB5, CAVIN3, SLIT2, DENND11, RUVBL1, GBA1, WLS, CSRP2, CD300LF, AURKA, STRADA, NFKBIE, SLC20A1, SRSF2, MME, COL23A1, EHD2, ZNF555, ADGRV1, ALDH2, PIPOX, HIVEP1, IFFO2, TUBA1B, MAFF, IGSF3, ZNF467, TMC8, STEAP4, PALLD, TSPAN17, DPF3, COX5B, STAT5B, TFPI, CLSTN3, TBC1D8B, ALKBH2, NEXN, ADAT2, PTRH1, PGAM1, PLA2G2D, RASGEF1B, ST8SIA4, ZNF366, PLCD3, ATAD3B, COXFA4L3, PLXNC1, DYNC2H1, POLR3G, EEF2KMT, TRIM59, FLRT3, EHD3, SH3KBP1, ARHGAP24, STYXL2, TSPAN4, TTLL1, P2RX7, PLK2, DUSP1, MYO10, ZFP14, SLC49A3, HLA-DRA, RBM38, FBXL2, DSP, JAML, TMEM121B, SMARCD3, PPP1R3E, CPED1, PKIB, FAM171B, NSG1, TTLL3, SBF2, MTHFD1, CCL5, SUV39H1, CHMP4A, ROR2, AIMP2, MYC, CD14, LILRB4, CCND1, ZFHX2, KIAA1217, LRATD2, FCGR3A, NUP35, SORCS1, TLR5, HES4, PRDM1, IFIT1, TMEM273, KREMEN1, KITLG, KRABD2, CD1C, MIB2, PALM, MYO19, REEP1, MMP16, ELOC, ADCY8, ACTR5, GFRA1, COL9A2, ADCK2, LOXL1, IGFBP5, P3H4, KRIT1, SLAMF7, TRPV2, MAP9, GGTA1, WDR4, UNC119B, PLCG2, TPM2, LHX2, N4BP2L2, DDAH1, CHD3, SLIT3, CCDC183, SLC46A1, TUBA4A, TARS3, ZNF821, FERMT3, MMP9, LTV1, SGMS2, PTK7, FKBP11, MGARP, PRAF2, PRTFDC1, PNP, ITPA, ANKRD37, LMTK1, HTRA3, SCD5, TMEM266, ZWILCH, STC2, CYTIP, TRPS1, WAS, RPGRIP1, FLI1, ZMYND15, ZNF577, MIX23, MEGF6, ARHGAP31, MARS2, COX20, GPX8, LMNB1, DUSP22, ATF6B, CENPX, KPTN, DYSF, MT1H, SQOR, CYC1, NOP16, GADD45A, SPRYD7, DCLK2, ADSS1, ZSCAN30, TXLNB, C5AR1, ZNF490, KLHDC1, NUDT17, EGLN3, GATA3, CNNM2, H1-3, FKBP14, PPARGC1B, LMNA, FST, PRRT3, TMEM163, SUN2, PICALM, TEAD2, TMEM86A, USP18, STXBP6, GPSM2, IL2RG, SCAPER, RASGRF1, BCL2A1, MYBL1, TMEM39B, OSBPL5, DOK4, RHEBL1, NR1D2, SNAPC1, ARHGAP21, PCDH1, FIG4, SPRED2, PEX11G, ELAVL4, HLA-DQA1, HVCN1, CD37, TMEM71, CHN2, TANC1, CD28, ANKAR, CLEC10A, CIMAP1B, SHTN1, TNS3, PLEK, SDS, FXYD6, CENATAC, RIMKLB, ANKRD1, GSN, CTSC, FNDC3A, PCDH10, TEDC1, NAV3, G0S2, EREG, MANBA, HELB, MMP2, FAT1, KRT18, THOP1, TCIRG1, WBP1L, PXMP2, WNT2, MYRF, PSMC3IP, ZNF532, CLDN11, FLNC, CXCR5, SLC43A3, TBC1D4, ZNF33B, RALGPS2, GAB2, CREB5, CR1, KCNE3, ARMC9, ZNF785, COL8A1, LRRC8B, SYTL3, CCDC86, IL21R, PYGL, CD163, MAPK12, C3orf70, WNT5B, TMEM154, SAMHD1, SYT1, ATP6V1E2, NUPR1, HMGA2, CD276, ADA2, KLF10, TMEM52B, WWC1, DARS2, PLEKHA5, ARSI, HAND2, ID2, SLC25A15, CEMIP, KCNAB1, GMPR, PHF1, LMBRD1, ASMTL, SH3BGRL3, BNC2, COQ10A, RANBP1, NEURL3, CLEC5A, TWIST1, ANKRD50, ZNF608, WDR83, EGR3, NDUFB6, IGFBP3, GRB10, PTCHD4, FZD3, LYZ, PRSS12, TIAM2, PDLIM3, PECAM1, GIT1, STAB1, ECE1, ALDH6A1, ARL4A, CDKN1B, NFIA, ZNF584, GKAP1, MLYCD, ZFAND4, SLC46A3, TMCC1, ENO1, HLA-DMB, TIGD1, ERV3-1, MX1, HFE, TSPAN5, DDIT4, PARVA, COPZ2, HACD1, PDE2A, EDNRB, DNASE1, DGKE, ZNF615, DNAAF1, RNASE2, NFATC1, TMEM47, PREX1, SPATA2L, MYLK, TTLL12, GPRC5C, ADRB2, MYO1E, PFN2, PTTG1, ADGRA2, PBLD, SFXN3, ADA, KPNA2, SIK3, TMEM88, RGS5, PAM, MYLIP, ALPK2, RNF126, ZNF704, PARM1, SH3PXD2A, NPM2, PAQR7, TFEB, SAPCD2, ODF2L, NCKAP5, NR4A3, MMP12, FRMD6, KRT8, CXADR, CD244, RACGAP1, BARD1, BORA, MYO1B, PCDH19, ZFHX4, C17orf67, PRSS35, ACE, MARCKSL1, LRRC1, TUBD1, DSC3, APBA1, RMI2, CALCR, CCDC30, PLEKHG5, SLC22A23, FBN2, OTUD1, SERINC2, ADAMTS1, FSTL3, CBX7, CCDC146, KCNMB1, ZDBF2, SLC18B1, PDSS1, SOD2, TSPYL2, PKIG, YPEL3, MCAM, KCNMB4, CTH, PPP1R12B, LIMD2, SLCO4A1, TNS1, NKTR, RDH10, RAB39A, GLCE, SPATA7, TENM3, RFLNB, FOXP4, ITGA5, ABCE1, ID3, PLEC, VGLL3, CLHC1, HIVEP3, ID1, PKP2, PPAT, NEB, ADAMTS8, TUBB4B, NEIL1, SARM1, CCNJ, CREG1, PLIN2, BTG1, MARCHF8, EDA, TNFSF4, PBX1, CPA4, IPCEF1, PCYT2, LRIG3, KCNQ1, S1PR1, SLC16A6, ARHGAP6, MAST3, SIGLEC10, KCNJ2, FGL1, EFHC1, VLDLR, PLEK2, MAGI1, THBD, ZHX2, IKBKE, CPEB1, CCPG1, HES1, LZTR1, NME8, LRRC37A3, MXRA5, NCAM1, LMCD1, TMEM255A, MEX3A, ZNF483, RFX3, MEIS2, POLA2, TAS2R4, RUVBL2, ITSN1, MYOF, JAM3, LEPR, ZBTB40, STON2, TTBK2, ZNF333, RNF149, COL6A3, CCDC102B, CCDC142, DEPDC7, TPBGL, ZNF224, RAN, ALAS1, FAM110B, ROR1, FGL2, MCOLN1, F13A1, ACACB
Column: 401_2025_2878_MOESM1_ESM.xlsx-Resting_PGE2_vs_veh_-_unique-Unnamed_0

Paper: PMC12041062 (part 1 of 2)
